Gene lists read by software from the paper's tables and supplementary files (Rummagene). Names were converted to human gene symbols, whatever the organism studied; row order is not kept.

Genes (23): ADM, AFF1, DDC, DDIT3, DDIT4, DNAJB9, FAM53B, FOXC1, GTF2H4, HSP90B1, IL6ST, ITPR2, MITF, PDIA5, PFKFB2, PTPRE, RAB27B, RGS13, SAT1, SPP1, ST3GAL6, STAC, SYT17
Column: v1.xml-Table_2-Gene_Symbol

Paper: PMC3852694
